Paper: PMC9348994
Gene lists read by software from the paper's tables and supplementary files (Rummagene). Names were converted to human gene symbols, whatever the organism studied; row order is not kept.

Column: nqac107_supplemental_file.docx-4-2
Caption: **Supplemental Table 1**  Click here for additional data file
Genes (70): GC CYP26A1 USP3 MED23 CETP EXOC4 PEAK1 DGAT2 ABCA1 GATA4 HSD17B11 SERPINB11 DOK7 HAL DLK1 NPHS1 CELSR2 GCKR PPP6R2 NRIP1 DNAH11 KIF20B APOC1 PDE3B EBF2 MAT1A PLA2G3 GRID1 CUX2 CNOT3 SEC23A FOXO6 PDILT CYP2R1 CADM2 ASH1L MAFB UGT2B4 ALDH1A2 DCST2 ZNF680 VGF POU2F3 PEX10 GALNT2 LDLR DSG1 DOCK7 HLA-DQB1 BCAS1 SLCO1B1 ADH1B CYP7A1 CPS1 MEF2A SDR42E1 EHBP1 REST PADI1 CYP24A1 LIPG SHANK2 APOB SULT2A1 APOE KLK10 ADAR SAXO6 PCSK9 PURG

Column: nqac107_supplemental_file.docx-5-Gene
Caption: **Supplemental Table 1**  Click here for additional data file
Genes (14): ALDH1A2 DCST2 SULT2A1 CYP2R1 DGAT2 CELSR2 CYP24A1 CPS1 VGF GC GALNT2 FOXO6 PDILT CADM2
